Paper: PMC13610973
Gene lists read by software from the paper's tables and supplementary files (Rummagene). Names were converted to human gene symbols, whatever the organism studied; row order is not kept.

Column: v1.xml-Table_1-Class
Genes (6): C2, C3, C4A, C5, C6, C7
